Source: Rummagene, which extracts columns of genes from supplementary tables. Genes are given as human symbols even where the study used another organism, and not in the table's order.

Genes (11): DTL NOSIP DCAF1 ADNP GFPT1 ZNF687 ZNF629 CSTF1 ZNF536 EEF1A1 ZMYM2
Column: 41467_2021_27818_MOESM17_ESM.xlsx-Fig_4-Unnamed_1

Paper: PMC8748630
